Gene lists read by software from the paper's tables and supplementary files (Rummagene). Names were converted to human gene symbols, whatever the organism studied; row order is not kept.

Genes (10): ATP7A DLAT CDKN2A ATP7B NUDT21 YTHDC2 CEBPB FDX1 FOXO3 ATOX1
Column: fphar-16-1559236.nxml-TABLE_1-Gene

Paper: PMC12095339
